Paper: PMC10742195
Gene lists read by software from the paper's tables and supplementary files (Rummagene). Names were converted to human gene symbols, whatever the organism studied; row order is not kept.

Column: EXP2-3-20220133-s002.xlsx-Supplementary_Table_6-your_genelist_input
Genes (180): FKBP1A KCNB1 GABRA5 SLC16A1 SNAP91 GABRA2 RPS21 SNCA CACNG4 CAPRIN1 CNTNAP2 ATP6AP2 CACNA1H FMR1 OLFM1 ARHGEF2 NUMBL PRKCD KIF5A RAP1B GRIA2 PLEKHG5 ROCK2 PTN CDH13 ADRB1 DGKQ RAC3 DOC2B LAMP1 CPNE6 KCNJ9 NSMF GNAI2 GRM2 CPLX1 EIF4G1 SLC17A6 SPARCL1 GRM5 FLNA NRN1 RABAC1 SYPL1 KCNA2 DLGAP3 ACHE BAIAP2 MARCKSL1 PTPRF CANX ELAVL2 CSNK2B MAPK9 APOE NPTXR ANXA5 KCNMA1 MAP2 RIMS3 RPL12 PSD GLUD1 SPARC RPL26 PAK1 RAB3C CNR1 C1QL3 GABRA3 RIMS1 RAB27B RAPGEF4 WDR7 PRKCB TSC2 IGF1R SHANK2 SNX14 SST VAMP1 VGF ZDHHC5 WFS1 PUM1 GABRA1 ALDOC CPEB4 EGLN1 GRIA1 SLC9A6 SCN8A HOMER1 ICAM5 MAL2 LRRC4B CLU KCNJ11 KCNQ5 ELAVL4 JAK2 CACNA1C EIF5B ACTR3 PACSIN1 NPTX1 DLG1 PTPRZ1 GAP43 SPTBN2 SLK SHANK1 SYT5 MAPK3 FBXO45 RHEB AP2M1 GIT1 SYT11 KCNAB2 CALB2 DGKZ ATP2B1 GRIA3 GRIN2A LRFN4 PRKCG FXYD6 CYFIP1 PUM2 CHMP2B EEF1D SCG2 CHRNA4 PENK CNIH2 ARPC5L ADCY1 EIF3L RAB3B PPP3CA PHB2 HPCA CAMK2A CLSTN3 BLOC1S1 SIPA1L1 EPHA4 RAB11FIP3 ARC RHOB SYN2 SHISA7 STXBP1 PPP3R1 GNB5 RGS7BP RPS12 RPL37A ARPC2 BCAN DNAJC6 VPS16 RPS20 EIF4E ITPR1 CLSTN2 CACNA1A ADD2 EZR PLS3 SIRT2 RBMX EIF3I SLC1A2 DAGLA ITPKA BCL11A NCAM1 ARF4

Column: EXP2-3-20220133-s002.xlsx-Supplementary_Table_6-gene_hgnc_id; EXP2-3-20220133-s002.xlsx-Supplementary_Table_6-gene_symbol
Genes (180): PPP3CA NRN1 ATP2B1 EZR CHMP2B ITPKA MAL2 RAB27B VGF FLNA DGKQ NCAM1 EGLN1 GABRA1 PTN VPS16 PRKCB PENK CACNA1C GRIA2 STXBP1 GIT1 EEF1D PHB2 KCNAB2 SLC1A2 CACNA1A GRM5 SHANK2 CSNK2B KCNA2 MARCKSL1 WFS1 CAPRIN1 WDR7 CPNE6 RPS21 EIF4G1 DOC2B SCG2 VAMP1 NPTXR CHRNA4 PTPRF CDH13 MAP2 ICAM5 FBXO45 LRFN4 DAGLA PRKCD CAMK2A CNTNAP2 ANXA5 RPL37A RGS7BP BCL11A HOMER1 SIRT2 CPLX1 GRIA1 EIF4E ACHE SCN8A RAPGEF4 PLEKHG5 TSC2 DNAJC6 ARC GABRA2 KCNJ9 BAIAP2 PRKCG IGF1R DLGAP3 RAB3C GRID1 SST KIF5A KCNQ5 DLG1 CACNA1H ATP6AP2 EIF3L PTPRZ1 SYPL1 GRM2 CNR1 GABRA5 PAK1 SHISA7 KCNB1 CLSTN2 C1QL3 SYT11 ARPC2 NPTX1 SNX14 CYFIP1 RIMS3 RIMS1 CACNG4 ARHGEF2 MAPK3 LRRC4B ELAVL4 CPEB4 ACTR3 BCAN ALDOC PSD EPHA4 SPARCL1 RHOB RABAC1 RAC3 GRIN2A SLC17A6 JAK2 ARPC5L RAP1B CALB2 SNCA ELAVL2 RPL26 KCNJ11 SNAP91 RAB11FIP3 SPARC EIF3I GABRA3 MAPK9 ARF4 SYN2 NSMF DGKZ RPS12 GAP43 BLOC1S1 SHANK1 ROCK2 ZDHHC5 AP2M1 ADCY1 PLS3 SLC16A1 RBMX APOE CNIH2 GNB5 RHEB PUM1 FXYD6 FYN NUMBL PPP3R1 CLSTN3 EIF5B GRIA3 ADRB1 CANX HPCA RPS20 KCNMA1 FMR1 LAMP1 PUM2 SPTBN2 SYT5 ADD2 OLFM1 SLC9A6 CLU PACSIN1 GNAI2 ITPR1 RAB3B FKBP1A RPL12 SIPA1L1
